Paper: PMC11673362
Gene lists read by software from the paper's tables and supplementary files (Rummagene). Names were converted to human gene symbols, whatever the organism studied; row order is not kept.

Column: 12985_2024_2603_MOESM1_ESM.pdf-0-Symbol
Genes (34): IFNG COL1A1 GTF3A ENG CD44 BGLAP CSF3 EGF CSF2 ADIPOQ FASN BMP7 GDF15 FGF2 ICAM1 BMP2 HGF ERBB2 ANXA5 CASP3 FUT1 ACTA2 ABCB1 GDF7 FZD9 ANPEP HNF1A GDF5 CTNNB1 BDNF CEBPD ALCAM FGF10 BMP4

Column: 12985_2024_2603_MOESM1_ESM.pdf-1-Symbol
Genes (37): NOTCH1 MMP2 IGF1 NGFR ITGAV HAT1 LIF SMAD4 SMURF1 RHOA IL6 IL10 NT5E INSR SLC17A5 POU5F1 NUDT6 INS RUNX2 HDAC1 ITGB1 PTK2 MCAM LPL PROM1 JAG1 KITLG KDR KAT2B PIGS IL1B NES MITF PDGFRB PPARG PTPRC ITGAX

Column: 12985_2024_2603_MOESM1_ESM.pdf-2-Symbol
Genes (18): THY1 SOX2 TGFB3 WNT3A VEGFA VIM TGFB1 B2M VWF TNF VCAM1 SOX9 TBX5 ACTB HPRT1 RPL13A PGK1 SMURF2

Column: 12985_2024_2603_MOESM1_ESM.pdf-7-Gene_Symbol; 12985_2024_2603_MOESM1_ESM.pdf-18-Symbol
Genes (19): KITLG ITGAV CSF2 CTNNB1 HPRT1 ERBB2 ALCAM IFNG ADIPOQ ANPEP CD44 NOTCH1 POU5F1 ITGB1 PDGFRB TGFB3 ICAM1 TNF HNF1A

Column: 12985_2024_2603_MOESM1_ESM.pdf-9-Gene_Symbol; 12985_2024_2603_MOESM1_ESM.pdf-12-Gene_Symbol
Genes (18): IFNG GDF5 CSF2 IL1B TNF ICAM1 HPRT1 EGF ITGAX CSF3 NGFR LIF BMP7 WNT3A ADIPOQ POU5F1 NOTCH1 GDF7

Column: 12985_2024_2603_MOESM1_ESM.pdf-10-Gene_Symbol; 12985_2024_2603_MOESM1_ESM.pdf-13-Gene_Symbol
Genes (18): ALCAM CD44 CTNNB1 HGF B2M ERBB2 BDNF FGF10 MMP2 HNF1A CEBPD ANPEP ITGB1 KITLG PDGFRB VCAM1 ITGAV TGFB3

Column: 12985_2024_2603_MOESM6_ESM.xlsx-All_proteins-Unnamed_3
Genes (982): ANGPTL2 SLC1A5 RPL35A RPL10 HSPG2 LGALS7B GLB1 GGCT FBN1 PSMA2 PDGFRL UBE2N HBQ1 PGLS CDV3 LASP1 ITM2B LMNB1 RACK1 HSPA4 CCN2 RCN3 CLTA PLCL2 RARRES2 HSPH1 OGN NAPA PLXDC2 IDE EIF2S3 ATP6AP2 COL12A1 NQO1 CTSB DYNC1H1 PRDX4 NUCB1 ACTG1 GSS WDR1 ENO2 CAPG PITPNB GDI1 SERPINE2 RPL15 HSPA13 ALDOC PA2G4 ARPC1B XPO1 TLN1 AHNAK EIF3L ITGA5 HGS FSTL3 CD109 MFGE8 ITIH3 SNRNP200 SERPINE1 IL33R GPS1 HSP90B1 GOT2 ADAM10 PFN1 PTGR1 CTSD SERBP1 CPE PGK1 AP2A1 CCT2 GALNT2 WARS1 SSC5D RBBP4 PPP2CB PTPN11 ECM2 AP1B1 TPM1 GOT1 MYH7B PSMB5 SNX5 APOH PDIA4 RAP1B DPP7 CAMK2D HTRA1 HSPA8 RPL8 H1-4 RCN1 DDAH2 NASP GLOD4 SSB ABCE1 DCTN1 APRT ADIRF CFL1 RANBP1 ANXA11 ECM1 CTSK ASAH1 WFIKKN1 MAPK1 MYH4 C3 OLFML2B FBLN1 UPP1 UBE2K ENO1 NME2 IST1 EPS15L1 RPS5 LCN2 CAP2 HNRNPA1 RTRAF ATP6V1A PAM GLRX3 NARS1 ANGPTL1 SERPING1 MXRA5 EIF3D ADSS2 CTSH PRKAR1A DENR C7 NENF UGGT1 GANAB NID2 TARS1 SF3B2 ASPN ARPC1A PSMB3 TBCB GART ACLY PACSIN2 CAPNS1 COL6A3 PPIA SOD3 FBLN5 ITGBL1 SNRPN RBP4 GSPT1 CTSC PPL BPNT1 ADSL YWHAZ POSTN P4HA1 COPA YARS1 COL5A1 EMILIN1 RPL12 ACTR2 ACY1 NUDT5 THOP1 FSCN1 CANT1 ASNS UBA2 UBQLN1 ATP5F1D PGD PEPD A2M FLNB SEPTIN6 IFI30 C1S MANF FUCA1 CRYAB ILF2 AK1 HNRNPU CDH11 TGFBI EMILIN2 GGH SWAP70 PPP1CB BSG KTN1 EIF5 SPP1 IPO7 PCOLCE LAMA4 GSTP1 PSMD6 FAH EFEMP1 CAND1 GLUD1 SF3B3 P4HB NPC2 RPS21 FN1 RPS4X HMGB2 SERPINA7 PSMD14 ATP5IF1 QPCT CA2 KARS1 CRK TUBB6 DDX17 EML2 MTAP OAF FHL2 PLEC MAPK3 COLEC12 PLBD2 VBP1 SH3BGRL MYH9 RPL28 RPL13 APPL1 THBS1 GSN ST13 SRSF7 RPS12 SEMA7A GAP43 RPS6 AK2 DBN1 CDH2 SLC3A2 LACTB2 RPL26 CANX ATP5F1B HNRNPK CDC42 CUTA MMP2 SNRPA CLIP1 TGFBR3 COL18A1 PTMA CYCS PGM2 HSPB1 DES COMP PRAM1 EHD2 RPL4 USP5 EPRS1 MFAP2 MMP9 CLEC3B YWHAG GDI2 EIF4B ARCN1 G6PD ME1 H1-3 RPL7A CSTB GLO1 CKB LRRFIP1 OLFML1 TTLL12 ANXA6 B4GAT1 DPT U2AF2 F2 PSMA1 RPS10 SRI VPS35 NAGLU CFB TLN2 DNPEP MAN2B1 SEC13 SEPTIN11 PM20D2 GARS1 PPP1R12A PTK7 SDC4 SERPIND1 EIF3J CDH13 RARS1 NPM1 ACTA1 STIP1 AMBP DDB1 ILF3 MYH14 TJP1 PPA1 PLOD2 HSPA9 PSME1 PNP CFL2 LAMA2 NSFL1C PDGFRB OXSR1 RPL18 PSMA6 ANXA2 KIF5B FKBP9 PALLD RPS8 RPL14 NUDC ANXA5 SVEP1 FABP3 MSN PPP3CB G3BP1 THBS2 USP14 GSTO1 CHORDC1 ACTR3 ARPC4 ABCF1 RUVBL1 PSMA3 FKBP4 BMP1 CSRP1 BGN PTPA TPD52L2 CNN1 SND1 RAC1 SPARC EIF3F ARF3 DCN MFAP5 TCP1 PSMB7 RPL19 LMAN2 LTBP4 NAGA SEC23A RPSA PFKP FETUB CKM RPL24 ESYT1 PSMD5 MAT2A NUCLEOLIN COL6A1 ARL3 CFD IMPA1 DNAJC8 CKAP4 NIBAN2 HDLBP CCN3 EML1 PSPH PLCD1 RECK YWHAE RAD23B CAPZA2 METAP2 H3-3B RPS16 RPS26 CRTAC1 TMPO S100A4 BLMH FASN ARF4 HMGCS1 SEC23IP TFPI2 NME1 GSR DNASE2 CAVIN3 PODN PPP2R2A LRP1 RPS9 CCT8 ITGB1 ITIH1 DDT RPGR LTBP2 LCP1 CARS1 PRDX2 HYAL1 FSTL1 PSMD1 ZYX ARPC2 HSPA1A AIFM1 PDLIM1 SUMO2 STRAP MDH1 CHRDL1 ACAT2 TNFAIP6 PAPSS2 PRMT1 COL14A1 BLVRB DLST EEA1 SUMO1 LGMN CALU CTH ANXA8L1 ARPC5 GPI TPM2 APOA1 ENPP2 DPYSL3 PSMA4 SERPINH1 EIF5B RAN SET RPL3 PDXK DSTN FTH1 FHL3 PRMT8 CD44 HYOU1 IRGQ APOE MATR3 CMPK1 LTF AP1G1 RPL3L AEBP1 PSMB4 HEXB LOXL2 C2 CHMP4B LAMP1 ADAM12 VCP ADM PIR AP2A2 AP2M1 LGALS3 EHD1 TXNDC17 CNOT12 CSF1 COQ10B STMN1 APEX1 ALDOA IGFBP2 CLTC VCAN RPS19 IGFBP5 INHBA EIF3A COPE H2BC21 F5 CNDP2 P4HA2 LRRC59 KPNB1 PAFAH1B3 MCTS1 ABI3BP ANPEP COL4A1 ATP1A1 PGM5 RAB1A LDHB ADH5 AARS1 CSPG4 API5 EIF3E AHCY SEC24C TXNL1 LAMC1 PXDN SPON2 SQSTM1 COL5A2 PCBP1 EIF3H HNRNPC UGDH SIAE SBSN MYL12A LOX HSP90AA1 CNN2 RPS3 LAMB2 SERPINB6 COPB2 CTSZ HARS1 ACTR1A ANXA1 ERP29 S100A10 EEF1D PSMC2 DDX39B MYH10 APOD EEF1B2 AIMP1 DDAH1 MRC2 PGM1 DDX3X PRKCSH LARS1 RPLP0 RAB7A EZR MAP1B CPXM1 HNRNPR SRPX2 HNRNPD RPS25 GFUS CCDC80 SERPINC1 CAP1 IGF2 MYL6 LZTFL1 CAPN2 PYGL NUCKS1 CBR1 MXRA8 ACTR3B THBS4 OMD SEPTIN9 CCN1 COL4A2 SF3B4 PAFAH1B1 YWHAH NID1 SARS1 HMGB1 COL2A1 AHSA1 EIF2S1 LTA4H AFM SEC24D PTX3 SPTAN1 CRIP1 EEF1A1 SERPINB1 COPS7A COPB1 PSAP ETF1 FARSA VCL JPT2 MTHFD1 CNN3 WFIKKN2 COPG1 CLU PLA2G7 VASP TMOD2 VAPA FERMT2 CALM1 RTCB RPS14 GC TGM2 COL3A1 NUMA1 SDF4 EIF4A2 ATP6V1B2 TXNRD1 VAT1 TPT1 GPC1 HMGA1 CAVIN1 ERP44 PSMD4 ALDH9A1 TKT NPEPPS PRDX6 IGFBP6 THBS3 PRPF19 SFPQ PSMB2 SEPTIN7 EPB41L2 TUT1 RSU1 HNRNPAB FBN2 ADAMTS1 EDIL3 TWF1 CFI YWHAQ H1-5 PHPT1 KHSRP DKK3 PABPC1L ENO3 FBLN2 PSAT1 PLOD3 RPL7 MYH2 MAN1A1 PEBP1 CAST RAD23A SF1 CALD1 OLFML3 CCT4 DDX39A ALB COL1A1 SF3A1 CRMP1 ERO1A H1-2 COPS2 UBA1 ESM1 CASP14 TUBB SAA1 FKBP10 CLTCL1 FUBP1 CAPN1 APP MAP1A FKBP3 COL11A1 FNDC1 MVP APOB VASN MYG1 PGK2 PSMD3 MMP12 PLAA ESD EIF4G1 HPRT1 COTL1 TNC EIF3B HSPA5 SUGT1 PRDX1 QSOX1 PSMA7 EEF2 LUM MPZL1 AKAP12 NUTF2 PLG NANS CLN5 RIDA CBX3 SFRP2 SLIT3 PGAM1 RAB8A ZCCHC13 ITIH2 NCAM1 IGFBP7 HGFAC AHSG DBI PCOLCE2 MYOF HK1 C1QTNF3 EHD4 HNRNPA2B1 UBE2L3 SCARF2 FDPS PYGB PRKACB RPS7 ELOA PARVA PCNA RPL10A ANP32B HNRNPL C1QTNF5 EIF3M CCT3 CRYZ PARK7 TPP2 PRSS23 SRSF1 CAPZB LAMB1 PSMA5 SOD1 APLP2 VIM MARS1 LTBP1 PAICS RCC2 RRBP1 ACO1 TLL2 PTBP1 SEC31A LMNB2 OLA1 LOXL1 ARHGAP1 AP2B1 PDCD6IP RPS15A PDLIM5 BTD ACTN1 TUBA1C CD248 EIF2A ACTB PDIA6 HSPB6 CORO1C MARCKS PFDN6 IGFBP4 STX7 CZIB TAF15 TPM3 NBL1 EFEMP2 KNG1 DBNL UGP2 CTSL NPEPL1 CACYBP PDAP1 CDH5 MYH8 MYL1 UCHL1 XPNPEP1 RPS28 C1R ENAH TPP1 RAB2A RAB11B QDPR AKR1B1 ATIC IARS1 ADA HSPD1 RPS18 COL15A1 FHL1 RPL6 ISLR EEF1G SCPEP1 CORO1B TXN C5 PRKAR2A CAPZA1 ISOC1 EIF3G LRP8 VARS1 ARHGDIA LXN IQGAP1 PKM ELN RNPEP SYNCRIP MYH1 COPS8 HNRNPH2 CCT6B PPIB COL1A2 HNRNPDL CLIC1 ITIH4 HDGF RPLP2 EIF5A CLIC4 CNPY2 ANP32A ACBD3 HAGH TXNDC5 FLNA PSMB6 RPL13A NAP1L4 IDH1 FAM3C CDC37 LAP3 PDIA3 CTNNA1 VPS29 PAIP1 MMP14 PCMT1 TPI1 LGALS1 DAG1 SHMT2 IPO5 COL6A2 RPS3A CLTB TALDO1 HNRNPUL2 CS CALR SH3BGRL3 CTTN RPL5 AFP DYNC1I2 GNS RPS2 PRELP CIAPIN1 SPTBN1 PTMS PABPC1 IMPDH2 HSP90AB1 KRT7 VPS26A MYL11 DCTN2 EIF4A1 PFDN2 CYB5A SNRNP70 PGAM2 SERPINF1 PLS3 TIMP1 RARRES1 GOLM1 CSE1L FLNC BIN1 MYLK PPP2R1A GRN RDX CCT5 PSMB1 GNPDA1 DARS1 CAPRIN1 MAP4 GALM RNH1 TAGLN2 PTGFRN EIF3I RUVBL2 DPYSL2 MTPN NES PLOD1 NUCB2 PAMR1 ITIH5 LMNA FAP COPS4 RNASET2
